Gene lists read by software from the paper's tables and supplementary files (Rummagene). Names were converted to human gene symbols, whatever the organism studied; row order is not kept.

Genes (18): AKR1C1, ALPL, ANXA2, BCL6, COL1A1, CTHRC1, EFNB2, EZR, GAP43, HMGB2, KITLG, LPAR1, NPTX1, PTX3, STXBP1, TAGLN, TMEFF2, TMEM100
Column: ijms-23-00715.nxml--Unnamed_0
Caption: which were significantly changed in T-MSC-PTHCs, compared with the undifferentiated T-MSCs (Table 1 and **Table 2**)  List of upregulated and downregulated differentiation-related genes in T-MSC-PTHCsUpregulated genesEFNB2LPAR1COL1A1TAGLNALPLCTHRC1PTX3BCL6EZRDownregulated genesHMGB2STXBP1AKR1C1GAP43KITLGTMEM100ANXA2TMEFF2NPTX1

Paper: PMC8775366
